Paper: PMC3984772
Gene lists read by software from the paper's tables and supplementary files (Rummagene). Names were converted to human gene symbols, whatever the organism studied; row order is not kept.

Column: TSWJ2014-140863.nxml--Electrode
Caption: one-way ANOVA test performed to examine the differences between both groups are summarized in **Table 3**  The average SampEn values (mean ± SD) of the EEGs for the normal control subjects and ESES patients for all channelsFp1Fp2F3F4C3C4P3P4O1O2F7F8T3T4T5T6
Genes (9): C3, C4A, CD1A, CD4, F3, F7, F8, SLC10A4, SLC25A5
